Gene lists read by software from the paper's tables and supplementary files (Rummagene). Names were converted to human gene symbols, whatever the organism studied; row order is not kept.

Genes (190): CHGB, PLP2, CCR1, STEAP3, TNFRSF1B, C1QB, IGFBP2, GDAP1L1, C3, EGR3, MAN1C1, CD37, GEM, RNASE2, MSN, SPP1, SFRP4, SRGN, CD74, MS4A4A, SCG3, CSTA, SLC2A5, GYPC, CHI3L2, SEZ6L, C3AR1, PLA2G2A, JUNB, MSR1, ANXA2, CXCL10, FCGBP, TNFRSF1A, CD44, LDHA, LUM, SERPINE1, FERMT3, C1orf162, VSIG4, ARHGDIB, CD93, PLSCR1, CLEC2B, GBP3, CAPG, GBP1, LAPTM5, CTSC, SERPINH1, MS4A6A, C5AR1, VIM, PTX3, CP, ITGA5, NCKAP1L, SLN, COL3A1, ABCC3, HCK, SCIN, C1S, COL1A2, CCL4, LY96, FBLN5, LGALS3, TMT1B, CH25H, RGS1, C1QC, GPX8, ALOX5AP, EMP1, COL5A1, CD163, TGFB2, FPR1, ACTL6B, ADM, S100A11, PDLIM1, HCLS1, C1QA, PTGS2, IL1B, RARRES2, GPNMB, EFEMP1, NNMT, RDH10, CLEC5A, CSF1R, OSMR, CD69, EMP3, CEBPD, LAIR1, EGR2, SVOP, GNA15, TREM1, CASP1, CAV1, IL10RA, TYROBP, F13A1, LTF, OLFML2B, FCER1G, BCL2A1, CD14, TLR1, COL4A1, TLR2, S100A8, SAMSN1, MS4A7, RUNDC3A, S100A9, CHI3L1, PDPN, OLR1, CCL8, ACTN1, VAMP8, HAMP, SAPCD2, IER3, FOS, SHD, PYGL, MMP9, COL6A2, PLAU, PCSK2, GBP2, TMEM176A, S100A4, MNDA, CCL2, IBSP, ZFP36, CSPG5, CEBPB, TIMP1, LOX, TGFBI, CPLX1, CTSS, VCAM1, C1R, FABP5, PLAUR, PTPRC, ANXA1, GPR17, PLEK, NCF4, IGFBP3, LYZ, GPR65, AEBP1, G0S2, IL6, SOX8, INA, HSPA6, SERPING1, AIF1, SERPINB1, CD86, EGR1, TNC, SPOCD1, MGP, GPR183, ITGB2, SMOC1, POSTN, HMOX1, S100A10, SERPINA1, NCAN, CLIC1, SASH3, ATCAY, NAMPT
Column: 12935_2024_3511_MOESM1_ESM.xlsx-Table_S6-Table_S6_The_shared_DEGs_in_the_three_glioma_sets

Paper: PMC11443732
